Paper: PMC4574176
Gene lists read by software from the paper's tables and supplementary files (Rummagene). Names were converted to human gene symbols, whatever the organism studied; row order is not kept.

Column: 13039_2015_Article_175.nxml--Gene
Caption: Array-CGH analyses detected an interstitial deletion spanning region **1**  OMIM listed genes included in the 11q14.2-11q22.1 regionPICALMEEDME3FZD4RAB38CTSCGRM5TYRNOX4FOLH1BTRIM49NAAIAD2CHORDC1FAT3MTNR1BC11orf75TAF1DMED17PANX1GPR83MRE11AFUT4PIWIL4KDM4DSRSF8SESN3CEP57MTMR2MAML2JRKL
Genes (15): CEP57, EED, FUT4, JRKL, MAML2, MED17, MRE11, MTNR1B, PANX1, PICALM, PIWIL4, SESN3, SRSF8, TAF1D, TYR
